Paper: PMC13751284
Source: Rummagene, which extracts columns of genes from supplementary tables. Genes are given as human symbols even where the study used another organism, and not in the table's order.

Column: v1.xml-Table_1-Gene_ID
Genes (13): ATP2B4, B4GALNT2, CDKL5, COL11A1, COL6A3, FLNC, HTR1B, MYH11, PI15, SEMA3C, SORBS1, SYNM, TNC
